Paper: PMC10028053
Source: Rummagene, which extracts columns of genes from supplementary tables. Genes are given as human symbols even where the study used another organism, and not in the table's order.

Column: CAM4-12-5450-s001.xlsx-Sheet1-Symbol
Caption: Appendix S1  Click here for additional data file
Genes (341): FPR3 CR1 ATF1 ZNF667 PSMB8 C1S FOXF2 XYLT1 TFAP2A CD180 AQP1 AP1S2 LYN RASGRP3 BICC1 LCP1 PIK3AP1 TMEM108 GZMK OASL FNDC5 GMDS TDRD10 CLEC2D ABCD2 MBD2 ADAT2 MR1 GK RNF17 CD37 RCSD1 WIPF1 UROS CLIC2 STMN1 STON1 P2RY10 THEMIS ARMCX6 XPNPEP1 LNPEP ABHD15 IRS1 SGPP1 MEF2C ZNF362 ECRG4 LRRC17 PRAG1 CD96 MOXD1 ZSCAN16 TRAF3IP3 CEP72 IL21R LRRK2 FAM111A LDAH SLC1A4 FAS NASP CFAP58 CARD8 CD44 CLEC2B OPN3 CCDC80 HNRNPLL DCK TLR1 ZNF345 RNF180 STK17B ARL4C CALN1 RHOBTB1 PIK3CG GXYLT2 ZBED2 CPN1 GIMAP4 HCN1 CCZ1B RBM46 CASP4 LPAR5 BTN3A1 PRRX1 CCNJL RNASE4 EIF4G3 SPON1 ZNF485 BTN3A2 BLNK LRP11 WDR20 FCGR2B SULF1 CD48 SOX12 SEL1L3 BCL2A1 FCGR2C TPP1 GART RHOH ACSL5 ANKRD7 SYK CA12 CPQ CFH ZNF880 FREM2 TEX14 HPCAL1 CDK14 MAN1A1 THAP2 STK38L LAPTM5 GPR65 TUBB4A CPNE5 ANXA4 GIMAP1 ANKRD29 MGST1 IL7 MFAP4 CFI LGI1 LY86 PAM PLEKHG4B TRIM66 ZNF521 SOX2 HLA-DMA ATP10D RTP4 PLCB3 CYBRD1 ALOX5AP PLAC8 TMEM71 STAU2 RND3 PM20D2 LDHAL6A HIVEP2 CD160 OTUD3 FOXR2 KLRC3 TRIM4 TMEM156 PKHD1L1 ITM2A SLCO1C1 LY9 PRKACB SHE ZNF496 AIM2 HTR2B BTG2 PRKD1 CLIC5 P2RX5 PHYHIPL RFX6 CD40 RPA4 TAPBPL GK3 CYS1 TRAM2 MZB1 WIF1 TCAIM DNAJA4 COX20 SFRP4 TLR4 MAPDA RARRES2 EVI2A SAMSN1 ITGA4 TLR3 PEBP4 SGMS1 GLIS3 SPART CHCHD10 NCF4 CFL2 HSPB1 ZNF804A SCN3A ENC1 PLA2G7 RIPK4 BTLA CCDC88C STX11 PDLIM5 ADAM28 ICAM3 TAF15 CSPG4 CD52 PLP2 OXCT1 TIFA CHRDL1 STAMBPL1 DCN SLC9A9 LY96 SLCO2B1 SLC47A1 TMEM176A TCP11 ARHGAP30 CD200 RNASE6 RUNDC3B EIF3C GIMAP6 ZNF738 WLS ADAMTS19 MT-ND6 LYSMD2 SETD7 CASP1 HLA-DOA SLC4A11 DCAF4L1 BCL11A GIMAP2 PEA15 BST2 CSTA KANK3 ARMCX3 LETM2 EPDR1 TMEM119 MID1 LIMCH1 LRRN3 CARD16 GNLY STK26 FUS SIMC1 CSGALNACT1 TRAIP RSKR RAB39B STAP1 PLEKHG1 EVI2B MAEL HELLS SDC4 CCNJ CPNE8 EPB41L3 METTL21A BLZF1 TMEM117 LTF CD72 GPC4 TBC1D9 GBGT1 VAV3 NANOS1 GPR18 TC2N GASK1B TMEM163 ZNF662 RRAS LPXN PTPN22 TMEM47 ZNF664 SLC46A3 GPR34 TGFBR2 POC1B MS4A14 HHAT LPAR1 DENND2D YPEL4 IL33 LCK ID3 ARSL PCGF5 CHL1 GBP3 KRAS LDLR RAD52 C6orf132 CHSY3 DCAF1 POLH SLCO1A2 BTK FBN3 GSTK1 C6orf163 TIGIT CBS GAPT GLS CP CD1D DCAF4 SIX3 ANXA1 NFKB1 PDSS2 CHST7 ATP8B4 DHRS9 TM6SF1 CAMK2D GALNT3 NXPE3 NCF1
